Paper: PMC8345866
Gene lists read by software from the paper's tables and supplementary files (Rummagene). Names were converted to human gene symbols, whatever the organism studied; row order is not kept.

Column: pone.0252282.s010.docx-0-Name
Caption: (DOCX)  Click here for additional data file
Genes (10): SFRP1 FOXG1 PDK1 PKM LDHA HBP1 PC GLS PDK4 HK2
